Paper: PMC7749331
Source: Rummagene, which extracts columns of genes from supplementary tables. Genes are given as human symbols even where the study used another organism, and not in the table's order.

Column: pnas.2012197117.sd01.xlsx-Sheet1-ISG_gene
Genes (55): IFI6, LY6E, PARP9, IFIH1, ZBP1, EPSTI1, PPM1K, MX1, RSAD2, IFITM3, OASL, ISG15, ETV7, GBP5, TMEM140, IFITM1, LAMP3, SLC25A28, TRIM22, IFIT3, XAF1, IFI44L, CH25H, IFIT2, OAS3, IFITM2, SAMHD1, RIGI, IFIT1, TNFSF13B, UBE2L6, HERC6, CXCL11, GBP2, BST2, TRIM15, IFI44, SP110, ZNF503, STARD5, PNPT1, CD274, LAP3, IRF7, CXCL10, MYC, HERC5, DHX58, HSH2D, USP18, IFI16, IRF9, OAS2, CMPK2, AXIN1
